Paper: PMC5682941
Gene lists read by software from the paper's tables and supplementary files (Rummagene). Names were converted to human gene symbols, whatever the organism studied; row order is not kept.

Column: v1.xml-Table_2-Primer_name
Genes (8): GFAP GAPDH IL6 IL10 IRF1 KRT19 CXCL1 CXCL10
